Gene lists read by software from the paper's tables and supplementary files (Rummagene). Names were converted to human gene symbols, whatever the organism studied; row order is not kept.

Genes (5): ACHE ADAM10 BACE1 GAPDH MAP2
Column: 12035_2025_Article_5082.nxml-Table_1-Gene_Symbol

Paper: PMC12433343
